Paper: PMC12261995
Gene lists read by software from the paper's tables and supplementary files (Rummagene). Names were converted to human gene symbols, whatever the organism studied; row order is not kept.

Column: fneur-16-1563040.nxml-Table_3-SLC-H-E
Genes (12): SLC35A1 SLC2A13 SLC5A3 SLC27A4 SLC5A6 SLC2A1 SLC17A5 SLC35D1 SLC23A2 SLC31A1 SLC19A1 SLC33A1

Column: Table_4.xlsx-Repeat_5_6-Gene
Genes (42): SLC12A2 SLC33A1 SLC26A4 SLC4A10 SLC9A1 SLC25A22 SLC9A6 SLC25A46 SLC16A1 SLC6A9 SLC5A6 SLC46A1 SLC25A24 SLC39A14 SLC30A9 SLC12A6 SLC4A2 SLC22A5 SLC35D1 SLC25A21 SLC1A4 SLC35B2 SLC25A4 SLC45A1 SLC25A15 SLC6A17 SLC44A1 SLC6A8 SLC25A20 SLC9A7 SLC35A2 SLC20A2 SLC35A1 SLC25A1 SLC1A3 SLC6A6 SLC25A10 SLC17A5 SLC25A19 SLC19A2 SLC52A2 SLC2A1

Column: Table_6.xlsx-Sheet1-Unnamed_4
Genes (10): SLC9A7 SLC25A19 SLC35F6 SLC25A22 SLC39A14 SLC45A4 SLC6A9 SLC4A10 NHERF1 SLC35A2

Column: Table_6.xlsx-Sheet1-Unnamed_5
Genes (13): SLC12A6 SLC25A20 SLC1A5 SLC26A2 SLC39A6 SLC15A4 SLC25A24 SLC19A1 SLC27A4 NHERF2 SLC6A17 SLC35A1 SLC16A10

Column: Table_6.xlsx-Sheet1-Unnamed_6
Genes (10): SLC7A7 SLC30A1 SLC7A5 SLC2A1 SLC25A13 SLC1A4 SLC16A1 SLC26A6 SLC35E1 SLC5A3

Column: Table_6.xlsx-Sheet1-Unnamed_7
Genes (51): SLC22A5 SLC7A2 SLC17A5 SLC38A10 SLC3A2 SLC30A5 SLC25A23 SLC12A7 SLC9A1 SLC4A7 SLC39A10 SLC4A1AP SLCO3A1 SLC4A4 SLC44A2 SLC30A4 SLC30A9 SLC38A1 SLC9A6 SLC44A1 SLC38A2 SLC7A1 SLC2A13 SLC4A2 SLC25A3 SLC20A2 SLC7A6 SLC39A11 SLC31A1 SLC12A2 SLC9A8 SLC7A11 SLC25A46 SLC26A11 SLC20A1 SLC25A4 SLC44A5 SLC6A6 SLC38A9 SLC33A1 SLC35F5 SLC30A7 SLC12A4 SLC30A6 SLC23A2 SLC1A3 SLC25A17 SLC18B1 SLC16A6 SLC35D1 SLC29A1
